Paper: PMC10691122
Source: Rummagene, which extracts columns of genes from supplementary tables. Genes are given as human symbols even where the study used another organism, and not in the table's order.

Column: 13020_2023_862_MOESM2_ESM.xlsx-Sheet1-Gene_Symbol
Caption: − 5 kJ/mol, indicating that rhein had good binding with these targets (Additional file **2**)  Additional file 2. The molecular docking score and interation between rhein and its potential targets
Genes (9): DNM1L, PPARA, NFKB1, RXRA, UCP1, RELA, PPARG, FTO, VEGFA
